Paper: PMC10975774
Source: Rummagene, which extracts columns of genes from supplementary tables. Genes are given as human symbols even where the study used another organism, and not in the table's order.

Column: viruses-16-00453.nxml-Table_2-Unnamed_0
Genes (5): BAG6, C6orf47, GPANK1, PRB3, WHR1
